Source: Rummagene, which extracts columns of genes from supplementary tables. Genes are given as human symbols even where the study used another organism, and not in the table's order.

Genes (1405): AAR2, AARS1, AARS2, AARSD1, ACD, ACIN1, ACO1, ACO2, ADAD1, ADAD2, ADAR, ADARB1, ADARB2, ADAT1, AEN, AFF1, AFF2, AFF3, AFF4, AGGF1, AGO1, AGO2, AGO3, AGO4, AIMP1, AKAP1, AKAP7, AKAP8, AKAP8L, ALKBH1, ALKBH2, ALKBH3, ALKBH5, ALKBH6, ALKBH7, ALKBH8, ALYREF, ANG, ANGEL1, ANGEL2, ANKHD1, ANKHD1-EIF4EBP3, ANKRD17, APEX1, APEX2, APTX, ARB2A, ARID4A, ARID4B, ARL6IP4, AS3MT, ASCC1, ASCC3, ASXL1, ASXL3, ATXN1, ATXN1L, ATXN2, ATXN2L, BAZ2A, BAZ2B, BCDIN3D, BCL2L2-PABPN1, BCL6, BCLAF1, BCLAF3, BLM, BMS1, BNC2, BOLL, BOP1, BRIX1, BUD13, BYSL, BZW1, BZW2, C11orf68, C1D, CALR, CANX, CAPN15, CAPRIN1, CAPRIN2, CARHSP1, CARS1, CARS2, CASC3, CCAR1, CCAR2, CCDC12, CCDC59, CCDC86, CDC5L, CEBPZ, CELF1, CELF2, CELF3, CELF4, CELF5, CELF6, CHD7, CHD8, CHD9, CHERP, CIRBP, CIZ1, CLASRP, CLP1, CLUH, CMSS1, CMTR1, CMTR2, CNBP, CNOT1, CNOT11, CNOT2, CNOT3, CNOT4, CNOT6, CNOT6L, CNOT7, CNOT8, CNP, CPSF1, CPSF2, CPSF3, CPSF4, CPSF6, CPSF7, CRCP, CRNKL1, CSDC2, CSDE1, CSE1L, CSKMT, CSTF2, CSTF2T, CSTF3, CTCF, CTIF, CWC15, CWC22, CWC25, CWF19L1, CWF19L2, DALRD3, DAP3, DARS1, DARS2, DAZAP1, DAZL, DBR1, DCAF13, DCP1A, DCP1B, DCP2, DCPS, DDB1, DDX1, DDX10, DDX17, DDX18, DDX19A, DDX19B, DDX20, DDX21, DDX23, DDX24, DDX25, DDX27, DDX28, DDX31, DDX39A, DDX39B, DDX3X, DDX3Y, DDX41, DDX42, DDX43, DDX46, DDX47, DDX49, DDX5, DDX50, DDX51, DDX52, DDX54, DDX55, DDX56, DDX59, DDX6, DDX60, DDX60L, DENR, DGCR8, DHX15, DHX16, DHX29, DHX30, DHX32, DHX33, DHX34, DHX35, DHX36, DHX37, DHX38, DHX40, DHX57, DHX58, DHX8, DHX9, DICER1, DIMT1, DIS3, DIS3L, DIS3L2, DKC1, DNAAF2, DNAJC17, DNAJC21, DNASE1, DNASE1L1, DNASE1L2, DNASE1L3, DND1, DNTTIP2, DQX1, DRG1, DRG2, DROSHA, DUS1L, DUS2, DUS3L, DUS4L, DXO, EARS2, EBNA1BP2, EDC3, EEF1A1, EEF1A2, EEF1AKMT2, EEF1B2, EEF1D, EEF1G, EEF2, EEFSEC, EFL1, EFTUD2, EIF1, EIF1AD, EIF1AX, EIF1AY, EIF1B, EIF2A, EIF2AK2, EIF2AK4, EIF2B1, EIF2B2, EIF2B4, EIF2B5, EIF2D, EIF2S1, EIF2S2, EIF2S3, EIF3B, EIF3C, EIF3CL, EIF3D, EIF3E, EIF3G, EIF3J, EIF3L, EIF4A1, EIF4A2, EIF4A3, EIF4B, EIF4E, EIF4E1B, EIF4E2, EIF4E3, EIF4EBP1, EIF4EBP2, EIF4EBP3, EIF4ENIF1, EIF4G1, EIF4G2, EIF4G3, EIF4H, EIF5, EIF5A, EIF5A2, EIF5AL1, EIF5B, ELAC1, ELAC2, ELAVL1, ELAVL2, EMG1, ENDOD1, ENDOG, ENDOU, ENDOV, ENOX2, ENPP1, ENPP2, ENPP3, EPRS1, ERAL1, ERCC3, ERI1, ERI2, ERI3, ERN1, ERN2, ESF1, ESS2, ETF1, ETHE1, EWSR1, EXD1, EXD2, EXD3, EXOG, EXOSC1, EXOSC10, EXOSC2, EXOSC4, EXOSC5, EXOSC6, EXOSC7, EXOSC8, EXOSC9, FANCM, FARS2, FARSA, FARSB, FASTK, FASTKD1, FASTKD2, FASTKD3, FASTKD4, FASTKD5, FAU, FBL, FCF1, FDXACB1, FIP1L1, FMC1-LUC7L2, FMR1, FRG1, FTO, FTSJ1, FTSJ3, FUBP1, FUBP3, FUS, FXR1, FXR2, FYTTD1, G3BP1, G3BP2, GADD45A, GADD45B, GADD45G, GAR1, GATB, GATC, GEMIN2, GEMIN6, GEMIN7, GEMIN8, GFI1, GFM1, GFM2, GLE1, GNL1, GNL2, GNL3, GNL3L, GPANK1, GPATCH1, GPATCH11, GPATCH2, GPATCH3, GPATCH4, GPATCH8, GPKOW, GRSF1, GSPT1, GSPT2, GTF3A, GTPBP1, GTPBP10, GTPBP2, GTPBP3, GTPBP4, GTPBP6, GTPBP8, GTSF1, GTSF1L, GUF1, GZF1, HABP4, HAGH, HAGHL, HARS1, HARS2, HBP1, HBS1L, HDLBP, HEATR1, HELQ, HELZ, HELZ2, HEMK1, HEMK2, HEXIM1, HEXIM2, HIC1, HIC2, HINT3, HNRNPA0, HNRNPA1, HNRNPA1L2, HNRNPA2B1, HNRNPA3, HNRNPAB, HNRNPC, HNRNPD, HNRNPDL, HNRNPF, HNRNPH1, HNRNPH2, HNRNPH3, HNRNPK, HNRNPL, HNRNPLL, HNRNPM, HNRNPR, HNRNPU, HNRNPUL1, HNRNPUL2, HTATSF1, IARS1, IARS2, IFI44L, IFIH1, IGF2BP1, IGF2BP2, IGF2BP3, IGHMBP2, ILF2, ILF3, IMP3, IMP4, INPP5A, INPP5B, INPP5D, INPP5J, INPP5K, INPPL1, INTS11, INTS2, INTS3, INTS5, INTS6, INTS6L, INTS9, IPO11, IPO13, IPO4, IPO7, IPO8, IPO9, IREB2, ISG20, ISG20L2, ISY1, ISY1-RAB43, KARS1, KAT5, KAT8, KHDRBS1, KHDRBS2, KHNYN, KHSRP, KIN, KPNB1, L1TD1, LACTB2, LARP1, LARP1B, LARP4, LARP4B, LARP6, LARP7, LARS1, LARS2, LAS1L, LENG9, LIN28A, LIN28B, LOC102724594, LRPPRC, LRRC47, LRRFIP1, LRRFIP2, LSG1, LSM1, LSM10, LSM12, LSM14A, LSM14B, LSM2, LSM3, LSM4, LSM5, LSM6, LSM7, LSM8, LUC7L, LUC7L2, LUC7L3, MAEL, MAGOH, MAGOHB, MAK16, MAMSTR, MARS2, MATR3, MAZ, MBD1, MBD2, MBD3, MBD4, MBLAC1, MBLAC2, MBNL1, MBNL2, MBNL3, MCTS1, MDM2, MDM4, MECP2, MEPCE, METTL14, METTL17, METTL3, METTL4, METTL5, MEX3C, MIF4GD, MKRN2, MORF4L1, MPHOSPH10, MPHOSPH6, MRI1, MRM1, MRM2, MRM3, MRRF, MRTFA, MRTFB, MRTO4, MSI2, MSL3, MTERF1, MTERF2, MTERF3, MTERF4, MTG1, MTG2, MTHFSD, MTIF2, MTO1, MTREX, MTRF1, MTRF1L, MTRFR, MVP, MYEF2, MYNN, N4BP1, NAA38, NABP2, NAF1, NANOS1, NANOS3, NARS1, NARS2, NAT10, NCBP1, NCBP2, NCBP3, NDUFA2, NEIL3, NELFE, NFX1, NGDN, NHP2, NIFK, NIP7, NKRF, NMD3, NOA1, NOB1, NOC2L, NOC3L, NOC4L, NOCT, NOL10, NOL11, NOL12, NOL6, NOL7, NOL8, NOLC1, NOM1, NONO, NOP10, NOP14, NOP16, NOP2, NOP53, NOP56, NOP58, NOVA2, NPM1, NPM2, NPM3, NRDE2, NSA2, NSRP1, NSUN2, NSUN3, NSUN4, NSUN5, NSUN6, NSUN7, NUCLEOLIN, NUDT21, NUFIP1, NUFIP2, NUP153, NUP35, NUTF2, NXF1, NXT1, NXT2, NYNRIN, OAS1, OAS2, OAS3, OASL, OCRL, OLA1, PABPC1, PABPC1L, PABPC4, PABPN1, PABPN1L, PAIP1, PAIP2, PAIP2B, PAN2, PAPOLA, PAPOLG, PARN, PARP1, PARP10, PARP11, PARP12, PARP14, PARP15, PARP16, PARP2, PARP3, PARP4, PARP6, PARP8, PARS2, PATL1, PATL2, PATZ1, PCBP1, PCBP2, PCBP3, PCBP4, PCSK1N, PDCD11, PDCD4, PDE12, PELO, PELP1, PES1, PHAX, PHF5A, PIH1D1, PIH1D2, PINX1, PIWIL1, PIWIL2, PIWIL3, PIWIL4, PLAGL1, PLEC, PLOD1, PLOD2, PLOD3, PNKD, PNLDC1, PNPT1, POLDIP3, POLG2, POLQ, POLR1A, POLR1B, POLR1C, POLR1D, POLR1E, POLR1F, POLR1G, POLR2B, POLR2C, POLR2D, POLR2E, POLR2F, POLR2G, POLR2H, POLR2I, POLR2J, POLR2J2, POLR2J3, POLR2K, POLR2L, POLR3A, POLR3B, POLR3C, POLR3D, POLR3F, POLR3G, POLR3GL, POLR3H, POLR3K, POLRMT, POP1, POP4, POP5, POP7, PPAN, PPARGC1B, PPIE, PPIL4, PPP1R10, PPRC1, PRDM10, PRDM4, PRDM5, PRKRA, PRMT2, PRPF18, PRPF19, PRPF3, PRPF31, PRPF38A, PRPF38B, PRPF4, PRPF6, PRPF8, PRR3, PSPC1, PTBP1, PTBP2, PTBP3, PTCD2, PTGES3L-AARSD1, PTRH1, PTRH2, PTRHD1, PUF60, PUM1, PUM2, PUM3, PURA, PURB, PUS1, PUS3, PUS7, PUS7L, PUSL1, PWP2, PYM1, PYURF, QKI, QTRT1, QTRT2, R3HCC1, R3HDM1, R3HDM2, R3HDM4, RAD18, RALY, RAMAC, RANBP17, RANBP2, RARS1, RARS2, RAVER1, RAVER2, RBBP6, RBFOX1, RBFOX2, RBFOX3, RBM10, RBM11, RBM12, RBM12B, RBM14, RBM14-RBM4, RBM15, RBM15B, RBM17, RBM18, RBM19, RBM22, RBM23, RBM25, RBM26, RBM27, RBM28, RBM3, RBM34, RBM38, RBM39, RBM4, RBM41, RBM42, RBM44, RBM45, RBM47, RBM4B, RBM5, RBM6, RBM7, RBM8A, RBMS1, RBMS2, RBMS3, RBMX, RBMX2, RBMXL1, RBPMS, RBPMS2, RC3H1, RC3H2, RCL1, RDM1, RECQL, RECQL4, RECQL5, REPIN1, REXO2, REXO4, REXO5, RIDA, RIF1, RIGI, RIMKLA, RIMKLB, RIOK1, RIOK2, RIOK3, RNASE1, RNASE10, RNASE2, RNASE4, RNASE6, RNASEH1, RNASEH2A, RNASEH2B, RNASEH2C, RNASEL, RNASET2, RNF113A, RNF17, RNGTT, RNMT, RNPC3, RNPS1, RO60, RPA1, RPF1, RPF2, RPL10, RPL10A, RPL11, RPL12, RPL13, RPL13A, RPL14, RPL15, RPL17, RPL17-C18orf32, RPL18A, RPL19, RPL21, RPL22, RPL22L1, RPL23, RPL23A, RPL24, RPL26, RPL26L1, RPL27, RPL27A, RPL28, RPL29, RPL3, RPL30, RPL31, RPL32, RPL34, RPL35, RPL35A, RPL36, RPL36A, RPL36AL, RPL37, RPL37A, RPL38, RPL39, RPL39L, RPL3L, RPL4, RPL41, RPL6, RPL7, RPL7A, RPL7L1, RPL8, RPL9, RPLP0, RPLP1, RPLP2, RPP14, RPP21, RPP25, RPP25L, RPP30, RPP38, RPP40, RPS10, RPS11, RPS12, RPS13, RPS14, RPS15, RPS15A, RPS16, RPS17, RPS18, RPS19, RPS2, RPS20, RPS21, RPS23, RPS24, RPS25, RPS26, RPS27, RPS27A, RPS27L, RPS28, RPS29, RPS3, RPS3A, RPS4X, RPS4Y1, RPS5, RPS6, RPS7, RPS8, RPS9, RPSA, RPUSD1, RPUSD2, RPUSD3, RPUSD4, RREB1, RRP1, RRP12, RRP15, RRP1B, RRP36, RRP7A, RRP8, RRS1, RSL1D1, RSL24D1, RTCA, RTCB, SACK1A, SACK1B, SACK1D, SACK1E, SACK1F, SACK1G, SACK1H, SAFB, SAFB2, SALL2, SALL4, SAP18, SARNP, SARS2, SART1, SART3, SBDS, SCAF4, SCAF8, SCAPER, SECISBP2, SECISBP2L, SERBP1, SETD1A, SETD1B, SETDB1, SETDB2, SF1, SF3A1, SF3A2, SF3A3, SF3B1, SF3B2, SF3B3, SF3B4, SF3B5, SF3B6, SFPQ, SFSWAP, SGF29, SHQ1, SIDT1, SIDT2, SKIC2, SLBP, SLIRP, SLTM, SLU7, SMARCA2, SMARCA4, SMG5, SMG6, SMG7, SMN1, SMN2, SMNDC1, SMPD2, SNAI1, SNAI3, SNAPC2, SND1, SNRNP200, SNRNP35, SNRNP48, SNRNP70, SNRPA, SNRPB, SNRPB2, SNRPC, SNRPD1, SNRPD2, SNRPD3, SNRPE, SNRPF, SNRPG, SNRPN, SNU13, SNUPN, SON, SPAG7, SPATS2, SPATS2L, SPEN, SPOUT1, SRA1, SRBD1, SREK1, SRFBP1, SRP14, SRP19, SRP54, SRP72, SRP9, SRPRA, SRRM1, SRRM2, SRRM4, SRRT, SRSF1, SRSF10, SRSF11, SRSF12, SRSF2, SRSF3, SRSF4, SRSF5, SRSF6, SRSF7, SRSF8, SRSF9, SSB, SSU72, STAU1, STAU2, STK31, STN1, STRBP, SUB1, SUGP1, SUGP2, SUN1, SUPT4H1, SUPT5H, SUPT6H, SUPV3L1, SURF6, SWT1, SYF2, SYMPK, SYNCRIP, SYNJ1, SYNJ2, TAF15, TARBP1, TARBP2, TARDBP, TARS1, TARS2, TARS3, TBCE, TBL3, TDP2, TDRD1, TDRD12, TDRD15, TDRD3, TDRD6, TDRD7, TDRD9, TDRKH, TENT2, TENT4A, TENT4B, TENT5A, TENT5C, TEP1, TERT, TFB1M, TFB2M, TFIP11, TGS1, THG1L, THOC1, THOC2, THOC3, THOC7, THRAP3, THUMPD1, THUMPD2, THUMPD3, TIA1, TIAL1, TIPARP, TNKS, TNKS2, TNPO1, TNPO2, TNPO3, TNRC6A, TNRC6B, TNRC6C, TOB2, TOE1, TRA2A, TRA2B, TRIP4, TRIT1, TRMT1, TRMT10A, TRMT10B, TRMT10C, TRMT11, TRMT112, TRMT13, TRMT1L, TRMT2A, TRMT2B, TRMT44, TRMT5, TRMT6, TRMT61A, TRMT61B, TRMU, TRNAU1AP, TRNT1, TRPT1, TRUB1, TRUB2, TSEN15, TSEN2, TSEN34, TSEN54, TSFM, TSLIG3A, TSLIG3B, TSLIG3C, TSN, TSNAX, TSR1, TSR2, TUFM, TUT1, TUT4, TUT7, TYW1, TYW1B, TYW2, TYW3, U2AF1, U2AF1L4, U2AF2, U2SURP, UBA52, UBR5, UHMK1, UNK, UPF1, UPF2, UPF3A, UPF3B, URB1, URB2, URM1, USB1, USP10, UTP11, UTP14A, UTP15, UTP20, UTP23, UTP3, UTP6, VARS1, VARS2, WARS1, WARS2, WBP4, WDR3, WDR36, WDR43, WRN, WT1, XPO1, XPO4, XPO5, XPO6, XPO7, XPOT, XRCC6, XRN1, XRN2, YAF2, YARS1, YARS2, YBX1, YBX3, YRDC, YTHDC1, YTHDC2, YTHDF1, YTHDF2, YTHDF3, ZBP1, ZBTB12, ZBTB14, ZBTB16, ZBTB20, ZBTB24, ZBTB26, ZBTB32, ZBTB34, ZBTB35, ZBTB40, ZBTB41, ZBTB44, ZBTB47, ZBTB49, ZBTB6, ZC3H10, ZC3H12A, ZC3H12B, ZC3H12D, ZC3H13, ZC3H14, ZC3H3, ZC3H4, ZC3H7A, ZC3H7B, ZC3H8, ZC3HAV1, ZC3HC1, ZCCHC14, ZCCHC17, ZCCHC2, ZCCHC24, ZCCHC3, ZCCHC7, ZCCHC9, ZCRB1, ZEB1, ZEB2, ZFC3H1, ZFHX3, ZFP1, ZFP36, ZFP36L1, ZFP36L2, ZFP64, ZFPM1, ZFPM2, ZFR, ZFR2, ZGPAT, ZKSCAN1, ZMAT1, ZMAT2, ZMAT3, ZMAT5, ZNF112, ZNF155, ZNF177, ZNF2, ZNF205, ZNF225, ZNF226, ZNF233, ZNF235, ZNF236, ZNF239, ZNF267, ZNF28, ZNF317, ZNF319, ZNF320, ZNF326, ZNF346, ZNF384, ZNF385A, ZNF385C, ZNF385D, ZNF408, ZNF418, ZNF426, ZNF468, ZNF473, ZNF524, ZNF526, ZNF550, ZNF559-ZNF177, ZNF574, ZNF579, ZNF582, ZNF587B, ZNF593, ZNF600, ZNF611, ZNF622, ZNF628, ZNF638, ZNF652, ZNF668, ZNF683, ZNF687, ZNF700, ZNF701, ZNF706, ZNF768, ZNF772, ZNF784, ZNF800, ZNF804A, ZNF808, ZNF816, ZNF829, ZNF836, ZNF850, ZNF860, ZNF865, ZNF888, ZRANB1, ZRANB2, ZRANB3, ZRSR2, ZSCAN5A
Column: Table_1.xlsx-RBP_RBD_list-Gene_IDS
Caption: 3233 unique putative RBPs (from here on defined as ‘RBPs’) ( Figure 1A and **Supplementary Table 1**)  Click here for additional data file

Genes (1304): AAAS, AAMDC, AAR2, AARS1, AASDHPPT, AATF, ABCC4, ABCF3, ABT1, ACAA2, ACADVL, ACAT1, ACLY, ACO2, ACSL3, ACTN4, ACTR3, ADARB1, ADAT2, ADNP, ADSL, AFDN, AFF3, AFF4, AGL, AGO2, AGO4, AGPS, AHCY, AHNAK, AHNAK2, AICDA, AIMP2, AK2, AKAP13, AKAP7, ALDH18A1, ALDH2, ALDH6A1, ALDH9A1, ALDOA, ALDOC, ALKBH3, ALKBH5, ANG, ANGEL2, ANK3, ANKHD1-EIF4EBP3, ANKZF1, ANP32B, ANP32E, ANXA1, ANXA2, ANXA3, ANXA4, ANXA5, ANXA6, ANXA7, AP1B1, AP3B1, AP3D1, APEH, API5, APOBEC3A, APOBEC3B, APOBEC3C, APOBEC3D, APOBEC3F, APOBEC3G, APTX, ARB2A, ARCN1, ARF1, ARF4, ARFGAP3, ARGLU1, ARHGAP11A, ARHGDIA, ARHGEF2, ARID4B, ARK2N, ARL1, ARL11, ARL14, ARL3, ARL4A, ARL4C, ARL4D, ARL5A, ARL5B, ARPP19, ASH1L, ASNS, ASPH, ASPM, ATF7IP, ATIC, ATM, ATP13A1, ATP13A3, ATP1A1, ATP2A2, ATP5F1A, ATP5F1B, ATRX, ATXN1, ATXN10, BAG3, BAZ1A, BAZ2B, BCAP31, BCCIP, BCL6, BLM, BLMH, BMS1, BOD1L1, BOLA2, BOP1, BRAT1, BRCA1, BRD3, BRD4, BTF3, BTN3A3, BUB3, BUD23, BYSL, BZW2, C18orf21, C1D, C1QBP, C1orf122, CACYBP, CADM1, CALM3, CALR, CALU, CAND1, CANX, CAPG, CAPN2, CAPRIN1, CAPZA1, CARM1, CARS1, CARS2, CCAR1, CCDC43, CCDC47, CCDC86, CCDC9B, CCT2, CCT3, CCT4, CCT5, CCT6A, CCT7, CCT8, CD2BP2, CD58, CDC40, CDC5L, CDC6, CDK13, CDK4, CDK5RAP2, CDKN2A, CDV3, CELF4, CENPE, CENPF, CEP128, CEP170, CEP55, CEPT1, CGAS, CHCHD3, CHD1, CHD1L, CHD2, CHD3, CHD4, CHD7, CHORDC1, CIRBP, CISD1, CKAP2, CKAP4, CLASRP, CLIC1, CLINT1, CLK4, CLP1, CLTC, CLUH, CNN3, CNOT4, CNP, COASY, COPA, COPB1, COPB2, COPG1, COPS2, COPS3, COPS4, COQ3, COQ5, CORO1B, CORO7, CPEB4, CPSF1, CPSF3, CPSF6, CREBBP, CRNKL1, CRYZ, CSDE1, CSE1L, CSNK1A1, CSRP1, CSTF1, CSTF2, CTNND1, CTPS1, CTU2, CUL1, CYB5A, CYB5R3, DALRD3, DAP, DAPK2, DAPK3, DARS1, DARS2, DAXX, DAZAP1, DAZL, DCAF13, DCPS, DDB1, DDX1, DDX19B, DDX21, DDX24, DDX28, DDX39A, DDX3X, DDX41, DDX47, DDX49, DDX5, DDX52, DDX54, DDX56, DDX60, DDX60L, DEK, DGCR8, DHX32, DIDO1, DIP2B, DLAT, DLD, DLG1, DNAAF2, DNAJB12, DNAJC1, DNAJC27, DNAJC7, DNAJC9, DNASE1, DNASE1L3, DNMT3B, DPP3, DPYD, DPYSL2, DQX1, DRC9, DRG2, DSP, DST, DUS2, DUS3L, DUT, DYNLL1, DZIP3, EARS2, EBNA1BP2, ECHS1, ECPAS, EDF1, EED, EEF1A1, EEF1AKMT2, EEF2, EEF2K, EEFSEC, EFL1, EGLN2, EHD1, EHD3, EHD4, EIF1, EIF1AX, EIF1B, EIF2A, EIF2AK1, EIF2AK3, EIF2AK4, EIF2B1, EIF2B2, EIF2B3, EIF2D, EIF2S1, EIF2S2, EIF3A, EIF3C, EIF3CL, EIF3E, EIF3G, EIF3I, EIF3J, EIF3K, EIF3L, EIF3M, EIF4A1, EIF4A3, EIF4B, EIF4E, EIF4E3, EIF4EBP2, EIF4EBP3, EIF4G1, EIF4G3, EIF4H, EIF5, EIF5A, EIF5B, ELAC1, ELAC2, ELOA, EML4, ENAH, ENDOD1, ENO1, ENOX2, EP400, EPB41L2, EPRS1, ERAL1, ERCC2, ERCC6L, ERH, ERN1, ERP44, ESPL1, ETF1, ETFA, EWSR1, EXD1, EXD2, EXO1, EXOSC1, EXOSC10, EXOSC4, EXOSC6, EXOSC9, EZH2, EZR, FABP5, FAM120B, FANCD2, FANCI, FARS2, FARSA, FARSB, FASTK, FASTKD1, FASTKD2, FBH1, FBXO22, FCHO1, FDPS, FDXACB1, FEN1, FH, FIP1L1, FLNA, FLNB, FN1, FNBP1L, FNDC3A, FNDC3B, FRG1, FRMD4A, FRMPD3, FRYL, FSCN1, FTH1, FTSJ1, FXR1, FYCO1, G3BP1, G3BP2, G6PD, GADD45A, GADD45B, GALNT2, GANAB, GAPDH, GAR1, GART, GATB, GATM, GBF1, GCC2, GCN1, GEMIN6, GFI1, GFPT1, GIMAP2, GIMAP4, GLE1, GLOD4, GLRX3, GNL1, GNL2, GNL3, GOLGA2, GOLGA3, GOLGB1, GOT1, GOT2, GPANK1, GPHN, GPI, GPKOW, GPN1, GPS1, GRB2, GRWD1, GSPT1, GSPT2, GSTCD, GTF2B, GTF2F1, GTF3A, GTPBP4, GTSE1, GTSF1, H1-0, H2AZ2, HADH, HADHA, HADHB, HAGHL, HARS1, HAT1, HBP1, HBS1L, HCLS1, HDAC2, HDGF, HDGFL3, HDLBP, HEATR3, HEATR5B, HEATR6, HELLS, HELQ, HELZ2, HEMK2, HENMT1, HERC1, HERC2, HEXIM2, HINT2, HIRIP3, HK1, HMGB2, HMGB3, HNRNPA1L2, HNRNPA1L3, HNRNPA3, HNRNPC, HNRNPDL, HNRNPF, HNRNPLL, HNRNPM, HNRNPR, HSD17B10, HSP90AB1, HSP90B1, HSPA1B, HSPA4, HSPA5, HSPA6, HSPA8, HSPA9, HSPB1, HSPD1, HTATSF1, HTT, HUNK, HYOU1, IARS1, IBTK, IDH2, IFI44L, IFIT1B, IFIT2, IFIT3, IFIT5, ILF2, IMMT, IMPDH1, INPP5A, INPP5B, INPP5D, INTS11, INTS12, INTS5, INTS6L, INTS7, INTS9, IPO4, IPO5, IPO8, IQGAP1, IQGAP2, ISG15, ISG20, ISY1, JMJD1C, JMJD6, JUP, KARS1, KCNN4, KDM1B, KHDC1, KHDRBS2, KHNYN, KIAA1671, KIF11, KIF13B, KIF15, KIF1C, KIF20A, KIF23, KIF2C, KIF4A, KIFC1, KNTC1, KPNA1, KPNA2, KRAS, KRI1, L1CAM, LAMA5, LAP3, LARP1B, LARP4, LAS1L, LBR, LCP1, LDHA, LDHB, LGALS1, LGALS3, LIMS1, LMAN1, LMAN2, LMNA, LMNB1, LMNB2, LMO7, LPP, LRBA, LRP1, LRRC59, LRRFIP1, LSM1, LSM12, LSM14B, LSM5, LTA4H, LTV1, LUC7L2, MACF1, MACROH2A1, MAGED1, MAGED2, MANF, MAP3K20, MAP4K4, MAPK10, MAPKBP1, MAPRE1, MARCKS, MARCKSL1, MARS2, MAZ, MBD4, MBNL1, MBNL2, MBNL3, MCCC1, MCM2, MCM3, MCM4, MCM5, MCM6, MCM7, MCRS1, MCTS1, MDH1, MDH2, MDM2, MDM4, MED12, MED15, MED16, METAP2, METTL1, METTL2A, METTL4, MFAP1, MIA3, MKI67, MKRN2, MLEC, MOGS, MOV10, MPG, MRM2, MSH3, MSH6, MSL3, MTCH2, MTDH, MTHFD1, MTHFD1L, MTIF2, MTO1, MTRF1L, MVP, MYEF2, MYH11, MYLK, MYO1B, MYO1E, MYO6, N4BP1, NAA50, NABP2, NAP1L1, NAP1L4, NARS1, NASP, NBPF10, NCAPD2, NCAPD3, NCAPG, NCAPG2, NCAPH, NDC1, NDUFS1, NDUFV3, NEK10, NELFB, NELFE, NEMF, NFXL1, NGDN, NHERF1, NIN, NIP7, NKIRAS2, NKTR, NLN, NME1, NMT1, NNT, NOA1, NOB1, NOC2L, NOC4L, NOL10, NOLC1, NOMO1, NOP10, NOP58, NPM1, NPM3, NR3C1, NRAS, NRBP1, NRDC, NSRP1, NSUN3, NSUN7, NUAK2, NUCLEOLIN, NUDT16, NUDT21, NUGGC, NUMA1, NUMB, NUP107, NUP160, NUP50, NUP88, NUSAP1, NXF1, OAS1, OAS2, OAT, OFD1, OGDH, OGT, OLA1, OTUD7B, P3H1, P4HB, PA2G4, PABPC4, PACS1, PAICS, PAIP1, PAIP2B, PAK1IP1, PAN3, PAPOLA, PAPSS1, PARK7, PARP1, PARP11, PARP14, PARP15, PARP16, PARP2, PARP3, PARP4, PARP8, PATL1, PATZ1, PBRM1, PCBP1, PCBP4, PCCA, PCMT1, PCNA, PDCD6IP, PDE12, PDHB, PDIA3, PDIA4, PDIA6, PDLIM1, PDLIM7, PDS5A, PEBP1, PEG10, PELO, PES1, PGD, PGK1, PHAX, PHB1, PHGDH, PHLDB1, PI4KA, PIEZO1, PKM, PLAGL1, PLCG1, PLD6, PLEKHA5, PLIN3, PLOD1, PLOD3, PLPBP, PLRG1, PMPCA, PNN, PNPT1, PNRC2, POC1A, POF1B, POLE, POLR2D, POLR3B, POLR3D, POLR3F, POLR3H, POP4, POP7, PPA1, PPARGC1B, PPHLN1, PPIA, PPIB, PPIE, PPIF, PPM1G, PPP1CA, PPP1CB, PPP1R12A, PPP1R13L, PPP1R18, PPP1R8, PPP2R1B, PPP2R2A, PPP5C, PQBP1, PRC1, PRDM4, PRDX1, PRDX2, PRDX5, PRDX6, PREB, PRELP, PRMT1, PRMT2, PRMT5, PRPF3, PRPF31, PRPF38A, PRPF4, PRPF40B, PRPF6, PRRC2B, PSIP1, PSMA1, PSMA6, PSMC1, PSMC2, PSMC3, PSMC5, PSMC6, PSMD1, PSMD11, PSMD12, PSMD13, PSMD2, PSMD5, PSMD6, PSMD7, PSMD9, PSPC1, PTBP1, PTBP2, PTBP3, PTGES3, PTK2, PTPN12, PTPRG, PUF60, PURA, PUS1, PUS3, PUS7, PUSL1, PXN, PYGB, PYGL, QRSL1, QTRT1, QTRT2, R3HCC1, R3HDM2, R3HDM4, RAB10, RAB1A, RAB1B, RAB30, RAB33B, RAB36, RAB39B, RAB5A, RAB6A, RABL2A, RABL2B, RABL3, RACGAP1, RAD54L, RADX, RAE1, RALY, RAN, RANBP1, RANBP10, RANBP3, RAP1GDS1, RARS1, RARS2, RB1CC1, RBBP4, RBBP7, RBM11, RBM17, RBM19, RBM23, RBM3, RBM38, RBM4, RBM42, RBM45, RBM47, RBM5, RBM6, RBM7, RBMS1, RBMS2, RC3H1, RCC1, RCC1L, RCC2, RDX, RECQL4, REXO2, RFC1, RFC3, RFC4, RIGI, RIMKLB, RIOK2, RIOX2, RNASE4, RNASE6, RNASEH1, RNASEH2A, RNASEH2C, RNASEL, RNASET2, RNF113A, RNH1, RNPEP, RO60, RP9, RPA1, RPF1, RPL26L1, RPL36AL, RPL4, RPLP0, RPN1, RPN2, RPP14, RPP25, RPRD1A, RPS19BP1, RPS27L, RPS6KA4, RPS6KA5, RPUSD1, RPUSD2, RPUSD4, RRAGB, RRBP1, RRM1, RRM2, RRP1, RRP12, RSF1, RSL24D1, RSRC2, RTCA, RTCB, RTF1, RTF2, RUVBL1, RUVBL2, RYBP, S100A4, S100A8, S100A9, SACK1F, SACM1L, SACS, SAE1, SAFB2, SAMD4A, SAMD4B, SAR1A, SAR1B, SARS2, SBNO1, SBNO2, SCAF11, SCAF4, SCAMP3, SCYL1, SCYL2, SDE2, SDHA, SEC22B, SEC23B, SEC23IP, SEC24C, SEC31A, SEC61A1, SEC61B, SEC62, SEC63, SERBP1, SERPINB6, SETD1B, SETD2, SETD3, SETX, SF1, SF3A3, SF3B2, SF3B4, SF3B5, SF3B6, SHMT2, SIDT1, SIDT2, SIN3A, SKIC8, SLBP, SLC12A2, SLC16A1, SLC25A11, SLC25A5, SLC25A6, SLC3A2, SLC4A1AP, SLX9, SMAD3, SMAD5, SMAD9, SMAP1, SMARCC2, SMC2, SMC4, SMG1, SMG8, SNAI3, SND1, SNRNP40, SNRPA, SNRPA1, SNRPB2, SNRPC, SNRPD1, SNRPD2, SNRPG, SNU13, SPAG5, SPART, SPATS2, SPCS2, SPECC1L, SPPL2B, SPTAN1, SPTBN2, SQSTM1, SRA1, SRBD1, SRP19, SRP54, SRP68, SRP72, SRPK1, SRPRA, SRPRB, SRRM1, SRSF1, SRSF3, SRSF4, SRSF5, SRSF6, SRSF7, SSR1, STARD9, STAU2, STIM1, STIP1, STMN1, STOML2, STRAP, STRBP, STT3A, SUB1, SUMO1, SUPT5H, SUPV3L1, SWT1, SYNCRIP, TAF15, TAF9, TAGLN, TAGLN2, TALDO1, TARBP1, TARBP2, TARS1, TASOR, TBC1D4, TBL2, TBL3, TCAF1, TCEA1, TCF20, TCF25, TCOF1, TCP1, TECR, TELO2, TENT5A, TENT5C, TEP1, TES, TESC, TFAM, TFB2M, TFRC, THG1L, THOC2, THOC3, THOC5, THUMPD3, TIPARP, TKT, TLE3, TLN2, TLR8, TM9SF3, TMCO1, TMED10, TMEM106B, TMEM131L, TMEM214, TMEM230, TMPO, TMT1A, TNRC6A, TNRC6B, TNRC6C, TNS1, TOB2, TOM1, TOMM34, TOP1, TOP2A, TP53RK, TPD52, TPI1, TPP2, TPX2, TRA2B, TRIM26, TRIM33, TRIP4, TRIP6, TRMT1, TRMT13, TRMT1L, TRMT2B, TRMT6, TRMT9B, TRNT1, TRUB2, TSEN15, TSEN54, TSFM, TSLIG3A, TSN, TSPYL1, TST, TTF1, TTK, TTN, TUBA1B, TUBA1C, TUBA4A, TUBB, TUBB4B, TUBB6, TUBGCP3, TUFM, TWF2, TXLNA, TXN, TXNDC5, TXNRD1, UBA1, UBAP2, UBC, UBQLN1, UBR5, UBXN8, UCHL5, UFL1, UGDH, UHMK1, UHRF1, UNC45A, UPF3B, UQCRC1, URM1, USB1, USO1, USP14, USP24, USP32, USP5, UTP11, UTP25, UTP3, UTRN, VAMP7, VAPA, VARS1, VCL, VCP, VDAC1, VDAC2, VIM, WARS1, WASF2, WBP11, WDHD1, WDR1, WDR12, WDR18, WDR33, WDR4, WDR46, WDR75, XPO1, XPO5, XPO6, XPOT, XRCC5, XRCC6, XRN2, YARS1, YBX3, YTHDC2, YTHDF2, YWHAE, YWHAG, YWHAH, YWHAQ, ZBP1, ZBTB16, ZBTB32, ZBTB35, ZBTB44, ZC3H10, ZC3H12A, ZC3H12B, ZC3H12D, ZC3H15, ZC3HAV1L, ZCCHC2, ZCCHC7, ZEB2, ZFHX3, ZFP36, ZFP36L1, ZFP64, ZGPAT, ZMAT1, ZMAT3, ZMPSTE24, ZNF207, ZNF225, ZNF235, ZNF236, ZNF239, ZNF267, ZNF318, ZNF320, ZNF385A, ZNF385C, ZNF418, ZNF550, ZNF574, ZNF582, ZNF593, ZNF600, ZNF611, ZNF622, ZNF638, ZNF668, ZNF701, ZNF706, ZNF772, ZNF804A, ZNF808, ZNF816, ZNF829, ZNF836, ZNF860, ZRANB2, ZW10
Column: Table_3.xlsx-CD19_B_cell_subsets_RNA-Gene_name
Caption: naive B cells, memory B cells and plasmablasts ( Supplementary Figures 3A, B and **Supplementary Table 3**)  Click here for additional data file

Genes (151): ABCC4, ACAT1, ADARB1, AFDN, AFF3, AGO2, AGO4, AHNAK, AICDA, ANK3, ANKHD1-EIF4EBP3, ANP32B, ANP32E, ANXA2, ANXA4, ANXA5, ANXA7, AP3B1, APOBEC3F, ARHGDIA, ARL14, ATP1A1, ATP5F1A, ATP5F1B, ATXN1, CADM1, CAPG, CAPN2, CARS1, CCT3, CD58, CENPE, CHD3, CNN3, CNP, CORO7, CRYZ, CSRP1, DAXX, DAZL, DPYD, DPYSL2, DUS2, EEF1A1, EHD1, EHD3, EIF4EBP2, ENAH, EPB41L2, EZR, FLNA, FLNB, GAPDH, GATM, GPI, GSTCD, GTSF1, HAGHL, HNRNPF, HNRNPLL, HSPA8, IDH2, KCNN4, KHDRBS2, KIF11, KIF1C, KIFC1, KPNA2, LDHB, LMNA, LTA4H, MARCKS, MCM6, MDM4, MKI67, MTHFD1, MYO1B, NAA50, NAP1L1, NCAPG, NCAPH, NIP7, NSUN7, NUAK2, NUGGC, NUP88, PAPSS1, PARP3, PCBP4, PCCA, PDIA6, PEG10, PGD, PGK1, PHGDH, PIEZO1, PKM, PLD6, POF1B, POLE, POLR3B, PPA1, PPARGC1B, PRMT5, PTGES3, R3HDM4, RAB30, RABL3, RB1CC1, RBM38, RBM45, RNASE6, RPA1, RPL4, RPRD1A, RRM2, RRP12, SERPINB6, SHMT2, SIDT1, SLC25A6, SMAD3, SND1, SPART, SPPL2B, SRPRB, STIP1, STRBP, TAGLN2, TCEA1, TFRC, TKT, TLE3, TOB2, TPX2, TUBA1C, TUBA4A, TUBB, TUBB4B, TXN, UBC, USP14, VDAC1, VIM, YBX3, ZBTB16, ZBTB32, ZCCHC7, ZNF318, ZNF804A, ZNF860
Column: Table_3.xlsx-Memory_vs_Naive_RNA-Gene_name
Caption: naive B cells, memory B cells and plasmablasts ( Supplementary Figures 3A, B and **Supplementary Table 3**)  Click here for additional data file

Paper: PMC8635512 (part 3 of 5)
